Source: Rummagene, which extracts columns of genes from supplementary tables. Genes are given as human symbols even where the study used another organism, and not in the table's order.

Genes (39): AGR3, AGRP, ANGPTL3, APOA1, APOA2, APOE, APOM, BPIFB2, BRK1, C1orf56, CD99L2, CES1, COQ7, CPM, CPQ, CREG1, CSNK2A1, CTSF, CTSZ, ERN1, FGFBP1, GFAP, GLB1, HMOX2, HSD11B1, IDUA, IL32, MAN2B2, NAAA, PALM, PDGFC, PLA2G7, PVR, RP2, SMPD1, SMPDL3A, SNAP25, TCTN3, VNN1
Column: 41398_2025_3625_MOESM1_ESM.pdf-21-Unnamed_0

Genes (42): ACY1, ADH1B, AFM, C19orf12, C9, CALCA, CCN1, CD34, CDCP1, CDHR5, CLEC4A, CTBS, CTSO, DCTN2, DPP7, ENPP7, FAM20A, FCAMR, FTCD, FURIN, GUSB, HAO1, IFNGR2, IGSF9, IL18R1, KRT18, LGALS3BP, LTBP3, NCS1, NPY, PAG1, PDZK1, PLA2G10, PON2, PRCP, PTS, SPON2, SUMF2, TFPI, THBS2, TREM2, VWA1
Column: 41398_2025_3625_MOESM1_ESM.pdf-22-CDHR2

Genes (42): ADAMTSL2, ADH4, AGXT, ARSA, ASS1, CLSTN2, COL28A1, DCXR, ELN, FBLN2, FBP1, FUOM, GGH, GHR, GHRL, GSTA1, HNMT, IFI30, IGFBPL1, IGSF3, ITGA11, ITGA2, ITGA5, KRT8, KYNU, MFGE8, NOMO1, PIGR, PLA2G15, PRAP1, PSAP, PTH, SELPLG, SIGLEC7, SNCA, SORD, SPARCL1, TNFSF12, TPP1, UPB1, VGF, VSNL1
Column: 41398_2025_3625_MOESM1_ESM.pdf-23-PCBD1

Genes (41): ADGRD1, ADGRG1, AKR7L, AP2B1, APOF, ASGR1, CBS, CD163, CD80, CDH2, CES3, CLEC10A, CLEC11A, COL18A1, COL5A1, CRHBP, CSF1, CXCL10, DCBLD2, ECHDC3, EFNA1, ENPP5, F7, FGF21, GOLM2, HJV, HS3ST3B1, IL1RAP, ITGBL1, MTSS1, NTRK3, RARRES1, RBP5, SERPINA9, SGSH, SKAP1, SULT2A1, SUOX, TMPRSS15, TNFRSF11B, TNFSF10
Column: 41398_2025_3625_MOESM1_ESM.pdf-24-GSTA3

Genes (42): ACP5, ALDH1A1, ANGPT2, ANGPTL1, APOA4, ARAF, ARSB, C1RL, C2, CAPG, CHL1, CLEC3B, CLEC6A, DNER, FGFBP3, FST, FSTL3, GBP1, GDF15, GLA, GRN, GRPEL1, GZMB, IGFBP3, IGFBP7, IL2RA, ISM1, LILRA5, NCAN, NOTCH2, PPP1R9B, PPP2R5A, RNASET2, RNF149, SCT, SMAD1, SNAPIN, SPINK2, SSC4D, SSNA1, TADA3, VWF
Column: 41398_2025_3625_MOESM1_ESM.pdf-25-CFB

Genes (41): AHSG, C1QTNF1, CCL25, CD300LF, CD74, CD8A, CDKN1A, CEACAM1, CEND1, CNTF, CTSD, CTSL, ENPP2, ENTPD5, GET3, GFRA1, GGT5, GIMAP7, GZMA, GZMH, HEXIM1, HGF, HPGDS, HSPG2, HYOU1, IFNG, KLB, LGALS9, MEP1B, MME, NPC2, OCLN, PCARE, PLXNB2, PRSS53, SCLY, SEMA3F, SERPIND1, SERPINF1, SLC1A4, ST3GAL1
Column: 41398_2025_3625_MOESM1_ESM.pdf-26-CFHR4

Genes (41): AKR1B10, ARHGAP1, ARHGEF12, BLOC1S3, BMPER, C1orf116, CD48, CDH1, CLSTN3, CTSB, DCTN1, FUT8, IFNLR1, IGBP1, IGF2R, IL18BP, IL1R2, IL34, IL36R, INHBC, KDR, LAMP3, LATS1, MTUS1, NAGPA, NEXN, NOS3, PCSK7, PDGFRA, PRKRA, PTPRR, RBKS, REPS1, SERPINA11, SLAMF8, SMAD2, SMAD3, STXBP3, TIMP1, ULBP2, YOD1
Column: 41398_2025_3625_MOESM1_ESM.pdf-27-CST3

Genes (40): ADA2, ADGRG2, ADM, AMOT, AP3S2, APOD, ATXN3, BSG, C1S, CD99, CEACAM21, CEACAM6, CEP43, CHMP6, CLGN, COL6A3, CPA1, CST1, CTSE, DDC, EDN1, GALNT10, GAS6, GYS1, ICAM1, IL10RB, LAG3, LBP, LRP1, NEO1, NT5E, PON1, RNASE6, SCARF2, SFTPA1, SMAD5, SYT1, TNFRSF10B, TNFRSF1B, USP8
Column: 41398_2025_3625_MOESM1_ESM.pdf-28-PTGR1

Genes (41): B2M, CCT5, CD4, CEP85, CFI, CLIP2, CNTN1, CPPED1, CRIM1, CTRB1, CXADR, DKK3, ESM1, F10, FAM13A, FAS, FNDC1, FOXO1, GIT1, IGDCC3, IKBKG, KHK, KLRB1, LRCH4, MAPK9, MEGF10, MYCBP2, NDST1, NEDD4L, PILRA, PRSS8, RIDA, SERPINH1, SH3GLB2, SIT1, SRPK2, TAFA5, THY1, TXNL1, VCAN, VPS37A
Column: 41398_2025_3625_MOESM1_ESM.pdf-29-HMOX1

Genes (42): ALDH3A1, ANKRD54, ARF6, B4GAT1, BANK1, CCL2, CDHR1, CEACAM19, CHAC2, CLTA, CREBZF, CTSC, DNAJB8, DYNC1H1, ERBB2, FGF19, FLT3LG, GPRC5C, HAVCR2, HHEX, IL13RA1, INHBB, INPP5D, ITGB1BP2, ITPR1, LDLRAP1, LEP, LYN, MAN1A2, OBP2B, PADI2, PHOSPHO1, PLEKHO1, PLTP, PON3, PRAME, PTPRF, RNASE10, SIGLEC8, TPSD1, TRIM21, TSC22D1
Column: 41398_2025_3625_MOESM1_ESM.pdf-30-CXCL9

Genes (41): AGRN, ANGPTL7, BECN1, CANT1, CDH15, CDH23, CFH, CNDP1, CRELD1, CSF1R, CXCL6, CXCL8, DPP10, EFNA4, EPCAM, FLI1, GFRA2, GLYR1, IL20RB, IMPACT, INPPL1, JAM2, LACRT, LPP, LSM1, MYH7B, MYH9, NCAM2, NOTCH3, NUMB, OPHN1, PNLIP, RARRES2, RNASE4, SDC1, TF, TNC, TNFRSF10A, TNFRSF1A, TRIM5, YTHDF3
Column: 41398_2025_3625_MOESM1_ESM.pdf-31-ENTR1

Genes (42): AAMDC, ACP6, ALDH2, BACH1, BRD1, CA5A, CCDC134, CD274, CD300E, CDC42BPB, CHP1, CRISP2, F3, FABP1, GAS2, GFRA3, GFRAL, GM2A, GPD1, HIF1A, IL20, INSR, ITGAV, ITIH3, KIF20B, LEO1, MAEA, MBL2, MINK1, NFX1, PALM2AKAP2, PGF, PIK3IP1, PROC, S100A4, SEPTIN9, SLC39A14, SPESP1, TP53INP1, UMOD, VCAM1, WFIKKN2
Column: 41398_2025_3625_MOESM1_ESM.pdf-32-NPTXR

Genes (41): AMOTL2, BCL2L15, BMAL1, C1QTNF6, CA3, CD14, CDC27, CX3CL1, CXCL12, CXCL5, DARS1, DNAJA2, DNAJB2, EDF1, FAM3C, GMPR, GOPC, HIP1R, KLRF1, MELTF, MZB1, NFKBIE, NGRN, PSRC1, PTPRH, PTPRM, REST, SDHB, SOD1, SORCS2, SPINK1, SUSD2, SYTL4, TCOF1, TGFBI, TPPP2, TPPP3, VPS53, VSIG10L, YAP1, YES1
Column: 41398_2025_3625_MOESM1_ESM.pdf-33-APOB

Genes (42): AGBL2, APOH, ARHGEF1, BAG6, BCR, CPLX2, CRELD2, CSF2RA, DENR, DNAJB1, ENOX2, EPHA2, FCRL6, FKBP7, FKBPL, GMPR2, HRG, IL17F, IL18, IL3, ITPRIP, KAZN, KIR2DL2, MDH1, MTSS2, NAGA, NFKB1, NPPB, PACS2, PBK, PDIA2, PHLDB2, PILRB, PITHD1, RAB3GAP1, RABGAP1L, SEPTIN3, SERPINI1, STC2, SYAP1, UROD, UXS1
Column: 41398_2025_3625_MOESM1_ESM.pdf-34-EFEMP1

Genes (42): AKAP12, ALMS1, ANXA1, APLP1, APOL1, ATP6V1G1, BIRC2, CBLIF, CHRDL1, CMC1, CRHR1, CTRC, CXCL13, DDAH1, DYNLT3, ESYT2, FARSA, FYB1, GAD1, GFOD2, GNAS, GOLGA3, GSR, ICAM4, IL1R1, IRAK1, MMP8, NFATC1, P4HB, PCDH17, PDLIM7, PLAT, PSME1, RBFOX3, SEMA3G, SERPINA5, SERPINA6, SH2B3, SHD, SIGLEC1, SPINK6, TNFRSF8
Column: 41398_2025_3625_MOESM1_ESM.pdf-35-ACVRL1

Genes (42): AP1G2, CASP1, CCN3, CD226, CD244, CD70, CLUL1, COLEC12, COX6B1, CRLF1, EPS8L2, ERBB4, F9, FUCA1, HMMR, IPCEF1, LAT2, LMNB2, LRTM2, LTBP2, LYPLA2, MN1, MRPL52, NCK2, NFASC, NMNAT1, ODAM, PAK4, PNPT1, PODXL, RANBP1, RIPK4, SCP2, SUGP1, TDO2, TNF, TPMT, TPSAB1, TXNDC9, UBE2B, USP25, WASL
Column: 41398_2025_3625_MOESM1_ESM.pdf-36-CMIP

Genes (42): AZI2, BCAN, BRME1, CACNB3, CALCB, CCL5, CD58, CEACAM16, CGN, COL1A1, CPA2, DAB2, DGKA, DTYMK, EGFLAM, FES, FRMD4B, FZD8, GGCT, GIPR, GPA33, GPR37, HS6ST1, HSPA2, ITGB2, L1CAM, LCN15, MANSC1, MMP3, MRC1, PPP1CC, RNF41, RTN4R, SCIN, SEMA7A, SEZ6L2, SOD2, STAMBP, STX5, TLR3, VNN2, YJU2
Column: 41398_2025_3625_MOESM1_ESM.pdf-37-STAB2

Genes (42): ABL1, ATG16L1, ATRN, AXIN1, C5, CCL7, CD2AP, CEP20, DRC8, EHBP1, ERBIN, FCRL5, FLT3, GALNT5, GGT1, GP1BA, HRC, HSD17B3, HYAL1, IL20RA, KLKB1, LRRC25, MAP1LC3A, MXRA8, OGA, OXT, PCNA, PCSK9, PLG, POF1B, RAD23B, SAA4, SHISA5, SIRPA, TAB2, TANK, TNFSF11, TNFSF13B, TNFSF14, TOMM20, TWF2, WAS
Column: 41398_2025_3625_MOESM1_ESM.pdf-38-TCN1

Genes (42): ANKMY2, ART5, BMP10, CA8, CA9, CD5L, COL15A1, CREB3, DFFA, FCAR, ICA1, KITLG, LRIG3, LSP1, LYAR, M6PR, MSR1, MTHFD2, MTPN, OMG, PARD3, PEPD, PNLIPRP1, PPY, PTPRS, RABEPK, RETN, SCARB1, SCARB2, SF3B4, SIGLEC9, SKIC2, SMS, TGFB2, TLR1, TMPRSS5, TNFRSF4, TNFRSF9, TP73, VSTM1, YWHAQ, ZFYVE19
Column: 41398_2025_3625_MOESM1_ESM.pdf-39-CRYBB2

Genes (42): ADAM12, BCHE, CASP2, CCN2, CD59, CD86, CKAP4, CLEC4C, CRTAC1, CTF1, DCLRE1C, DDHD2, DNAJC6, EIF4B, ELOA, FLRT2, GABRA4, GNGT1, GSN, IL6R, KIT, LAMP1, LXN, MMP12, MYO6, NAA80, NCAM1, NFE2, PIBF1, PLIN1, PPP1R12B, PRUNE2, RBP7, RGCC, SELENOP, SERPINA7, SLC4A1, SNRPB2, TARM1, TXLNA, UBXN1, VCPKMT
Column: 41398_2025_3625_MOESM1_ESM.pdf-40-HNRNPK

Genes (42): ADIPOQ, ARHGAP25, ATXN2L, CC2D1A, CD300A, CHRDL2, CPXM1, DLG4, GLOD4, GRP, HCLS1, HMGCS1, IGFBP4, IL1RN, IMPG1, ITGB1BP1, KIAA1549, LRP2, LZTFL1, MARCO, MAX, MRPL58, NEFL, NFIC, PM20D1, PNMA1, PRKCQ, RGMA, RNASE1, SAMD9L, SETMAR, SFRP4, SLAMF1, SNAP29, SNX15, TJAP1, TNFRSF13C, TRAF2, TSPAN7, UFD1, VIPR1, XRCC4
Column: 41398_2025_3625_MOESM1_ESM.pdf-41-REN

Genes (42): ANPEP, ASPSCR1, ATP6V1G2, BOC, CASP8, CCL19, CFD, CPVL, DSG3, EPO, FKBP1B, GBP6, GIP, GLT8D2, HBZ, HSDL2, KRT6C, LILRB1, LYPD3, MAP2K1, MAP2K6, MEPE, MKI67, MLN, MMP1, MMP10, NCF2, NRCAM, PAPPA, PLXDC1, PRDX1, PTGDS, RFC4, RPE, SCN3A, SLMAP, SNX5, TCN2, TMEM132A, TNPO1, TRIM25, TUBB3
Column: 41398_2025_3625_MOESM1_ESM.pdf-42-PTP4A3

Genes (42): ADAM9, ANGPTL2, BRD3, C3, CASQ2, CD200, CDH5, COL24A1, CSPG5, DCN, DDA1, EDIL3, EEF1D, F13B, FAM3B, FGD3, HEBP1, LILRA3, LRRFIP1, MTDH, NDRG1, NDUFB7, NME1, NXPH3, PENK, PRELP, RAPGEF2, RASGRF1, RBPMS, RCOR1, REG1A, RGS10, SCN4B, SELE, SERPINA4, SMOC2, SPRED2, SSH3, TEX101, TNFSF13, USP47, ZBTB16
Column: 41398_2025_3625_MOESM1_ESM.pdf-43-EXOSC10

Genes (42): ADGRB3, AP3B1, CASC3, CASP4, CCL14, CCL20, CDC26, CRIP2, CRKL, DGKZ, DNM1, FADD, FOLR2, FUT1, GAD2, GATA3, GCG, IMMT, ITGAM, LILRA2, MAP4K5, MSTN, NDUFA5, NME3, OSMR, OTOA, PEAR1, PER3, PLXNB3, PTPRN2, SIL1, SLC39A5, SLITRK6, SOST, ST13, ST6GAL1, STK11, TIA1, TNNI3, TRAF3, TSPAN15, UNG
Column: 41398_2025_3625_MOESM1_ESM.pdf-44-RAB6A

Genes (42): ABRAXAS2, AIF1L, C4BPB, CALCOCO1, CD3E, CDC123, CEACAM20, CEACAM8, CLC, CRYM, CSF2, DHODH, FGF3, GSTM4, HSP90B1, IFNL1, IL6, LAMP2, LILRB2, MCAM, METAP1, NXPE4, PKD2, PPM1B, PRKG1, PSMG3, RABEP1, RRAS, SH3BP1, ST8SIA1, STAT5B, STIP1, SUSD5, TBCA, TMEM106A, TNFRSF6B, TSLP, TSPAN8, TSPYL1, VWC2L, WARS1, WFDC2
Column: 41398_2025_3625_MOESM1_ESM.pdf-45-SCN2B

Genes (41): ACADM, ACYP1, ADGRE5, BACC1, BAIAP2, BCL2, BNIP3L, BPIFA2, BTN1A1, CA7, CARHSP1, CCL3, CLMP, CPB1, DBN1, DCDC2C, DNAJC21, GNPDA2, IST1, KLK14, LTBR, MERTK, MUC13, NACC1, NFKB2, NTF3, PDGFRB, PTPRC, RAB2B, REEP4, SERPINF2, SHBG, SNX2, STX16, TARBP2, TBL1X, TDRKH, VAMP5, VTCN1, WFDC1, ZP4
Column: 41398_2025_3625_MOESM1_ESM.pdf-46-CSPG4

Genes (41): AFP, ASAH2, CACNA1C, CCNE1, CHGA, CLEC4G, CLSTN1, CRIPTO, CRNN, DNAJC9, FAM3D, FOLH1, HGS, IFNW1, ILKAP, KLRK1, LRP2BP, MYO9B, MZT1, NECTIN1, NPL, NUDT15, OSBPL2, PDLIM5, PHACTR2, PIKFYVE, PRSS2, PRTFDC1, PTGES2, RBP2, RELT, SAT1, SCGB3A1, SMC3, TGFA, THTPA, TPD52L2, TXNDC15, VAV3, VSIG4, ZNRF4
Column: 41398_2025_3625_MOESM1_ESM.pdf-47-ERBB3

Genes (41): ACY3, ADA, BMP6, CAMKK1, CAMLG, CBX2, CCND2, CD177, CEACAM18, DLGAP5, EIF4E, ENAH, EREG, ERI1, FEN1, FOXJ3, GBP4, GC, GORASP2, GSTT2B, ICOSLG, IL15, LAMA1, LCN2, LRP11, NEK7, NMRK2, OLR1, OMP, PGD, PKN3, PRKAB1, PSPN, RANGAP1, RELB, SFTPD, SH2D1A, TNIP1, TYMP, WFDC12, WFIKKN1
Column: 41398_2025_3625_MOESM1_ESM.pdf-48-TNFRSF19

Genes (42): AKT3, BRAP, C6orf58, CALY, CASP9, CAT, CCL27, CHM, CILP, CKB, CPB2, CSNK1D, DRG2, EBAG9, EFHD1, ESPL1, FN1, GPC5, IL17A, IL2RB, KIRREL1, LRG1, LYSMD3, MASP1, NMI, PAEP, PDCD1, PLCB2, PPP1R12A, PPT1, RAB11FIP3, RGL2, S100A11, SCPEP1, SDCCAG8, SSB, STAU1, TIMM10, TNFRSF17, TRIM58, VASH1, WASF1
Column: 41398_2025_3625_MOESM1_ESM.pdf-49-NUCB2

Genes (41): ACTN2, ARB2A, BRSK2, C1QA, CASP7, CD109, CD27, CEP164, CGREF1, COCH, CTSH, DAND5, DBNL, DMD, EIF2S2, FDX1, GGACT, GPKOW, GPR158, GTPBP2, HK2, IKZF2, LRRN1, MIA, MPHOSPH8, MTIF3, NOS1, NTF4, NUDT2, PRND, PYDC1, RILP, RLN1, SEL1L, SERPINA3, STEAP4, TIMD4, TJP3, TXN, UNC79, VPS4B
Column: 41398_2025_3625_MOESM1_ESM.pdf-50-IL13RA2

Genes (41): ADAM22, ADAMTS8, AKR1B1, BCL2L11, BLOC1S2, BRD2, C1R, CA6, CASP10, COPE, CYB5A, FABP3, FDX2, FGL1, GNLY, GNPDA1, HBQ1, HMCN2, IGFBP2, INSL5, ITGB6, JUN, LRRC37A2, LRRC38, LRRC59, LSM8, MFAP5, PLB1, PLXDC2, PRR4, RBM17, RCC1, REG1B, SCGB2A2, SIGLEC10, SYNGAP1, TFRC, TNFRSF11A, TPM3, VASN, ZHX2
Column: 41398_2025_3625_MOESM1_ESM.pdf-51-CD160

Genes (42): AGT, ALPP, ASGR2, BTN3A2, CCDC80, CETN2, CFHR5, CNTN3, CTNNA1, CTRL, CXCL16, DCTN6, DKKL1, DNM3, DOK1, ECHS1, ELAVL4, ENDOU, ENPP6, FGF5, GCC1, GIGYF2, GUCA2A, ID4, KCNIP4, KIR2DL3, MRI1, MYDGF, NHLRC3, NSFL1C, OTUD7B, PDCD5, PSMG4, RASA1, RBP1, SLK, SPAG1, SPINT2, TALDO1, TCL1A, TGM2, XIAP
Column: 41398_2025_3625_MOESM1_ESM.pdf-52-SUGT1

Genes (41): ACE2, ACOX1, ARTN, ATF4, CCL16, CCL28, CERT1, CLEC5A, CR2, CRX, DUT, ECSCR, EIF2AK2, EIF4G3, GALNT2, GIPC3, GP1BB, IGSF8, IL12B, IL17D, IL19, IL3RA, LGALS8, MITD1, NPDC1, PARK7, PPP3R1, RAB6B, SART1, SEPTIN8, SERPINB8, SIRT2, SV2A, TBC1D17, TBR1, TCL1B, TMED8, TNFAIP2, TXNDC5, WWP2, ZNF830
Column: 41398_2025_3625_MOESM1_ESM.pdf-53-NUDT16

Genes (42): ACAA1, ANG, ANGPTL4, ARFIP1, ATP1B4, ATXN10, BCAT2, BLMH, CCER2, CD164, CD33, CDH3, CENPF, CRYBB1, DHRS4L2, EIF4G1, ENO2, FGF7, FGFR2, GKN1, HS1BP3, IL33, JPT2, KCTD5, LELP1, LRPAP1, MAD1L1, NAP1L4, NCR1, PDE5A, PRTN3, RNF43, SAXO6, SELP, SESTD1, SIGLEC15, SIRT1, SPP1, THSD1, TNXB, WNT9A, ZBTB17
Column: 41398_2025_3625_MOESM1_ESM.pdf-54-EIF2AK3

Genes (40): AMY2B, APEX1, ART3, BAG4, C9orf40, CELA2A, CGA, CHI3L1, CNTN5, COMMD9, CXCL17, DOK2, EXTL1, IL17C, IL36A, LRIG1, LY96, MAP1LC3B2, MAPKAPK2, MET, NADK, NIT2, NUP50, PLIN3, PPP1R2, PSMD1, RANBP2, RHOC, RNASEH2A, RWDD1, SERPINA1, SEZ6, TAGLN3, TBCB, TGOLN2, TLR4, UPK3BL1, UROS, VASP, VMO1
Column: 41398_2025_3625_MOESM1_ESM.pdf-55-GLP1R

Genes (42): ADAMTS1, APRT, ARHGEF10, ATRAID, BAX, BOLA1, CABP2, CD300C, CFP, CHMP1A, CLEC2L, CLEC4D, CNGB3, CYTL1, DYNLT1, EDA2R, EDDM3B, EFNB2, EGF, EPHA4, ESR1, FABP6, FAP, FBN2, FGA, FGFR4, GDNF, HSPA1A, LPCAT2, MCTS1, MTHFSD, MYOM1, NUB1, PAXX, PIK3AP1, PRDX2, RPA2, SERPINB5, SLC51B, TOP2B, TSPAN1, UPK3A
Column: 41398_2025_3625_MOESM1_ESM.pdf-56-DPP6

Genes (42): ACSL1, AHNAK, AHSA1, AIFM1, ARG2, ASRGL1, B3GNT7, CA4, CD28, CD63, CDAN1, CHCHD10, CORO1A, DDX53, FCN2, FHIT, GIPC2, GPR15LG, HS6ST2, KAZALD1, KIAA1549L, KIAA2013, KIF22, KLHL41, LPA, PADI4, PCDH9, PLAUR, PLXNA4, POMC, PPIF, PSTPIP2, PTEN, PTRHD1, RGS8, RICTOR, SERPINB6, SLA2, SSBP1, TAX1BP1, TPT1, XG
Column: 41398_2025_3625_MOESM1_ESM.pdf-57-GRIK2

Genes (42): ANGPT1, ARID4B, ATG4A, BCL7B, BST2, CA1, CD207, CIMIP4, CSF3, DAG1, DPP4, DXO, FOLR3, GADD45B, GALNT7, GSTP1, IFIT3, IRAK4, ITGB1, ITIH1, MAVS, MOG, NAA10, OGT, OTUD6B, PCBP2, POLR2F, PQBP1, PRG3, PRRT3, PSME2, QSOX1, RAB33A, S100A3, SCAMP3, TGFBR3, THBS4, TIMP2, TNR, TRIM40, VPS28, WASF3
Column: 41398_2025_3625_MOESM1_ESM.pdf-58-FOXO3

Genes (42): ADD1, ANXA11, ARID3A, ATP6V1F, BCL7A, CASP3, CCL18, CCL8, CD209, CD248, CD300LG, CLEC12A, ELOB, ENTPD2, EPHA1, ERP44, FKBP5, FOS, GAPDH, GGA1, GPIHBP1, IL22RA1, ITGA6, KLK6, KRT17, LMOD1, MANSC4, MNDA, MORF4L1, MSLN, NEDD9, NFAT5, NOS2, PBLD, PPME1, PRG2, PRKAR2A, PSAPL1, ROBO4, SAFB2, SBSN, SUSD4
Column: 41398_2025_3625_MOESM1_ESM.pdf-59-STXBP1

Genes (41): ADAMTS15, ADGRV1, AKT2, AMDHD2, APOC1, BPIFB1, C2CD2L, CSRP3, CSTB, DGCR6, DOCK9, DPT, EGFL7, ENTPD6, ERC2, EVI5, FKBP14, GAGE2A, GP5, HSPB1, HSPB6, IL17RA, IMPA1, ING1, LEFTY2, LRFN2, MMP9, MOCS2, MPO, MYH4, NFYA, PINLYP, PREB, PROK1, PXDNL, RYR1, SLURP1, STX6, THRAP3, TRIM24, ZNRD2
Column: 41398_2025_3625_MOESM1_ESM.pdf-60-IL11

Genes (42): A1BG, ADGRE1, AMPD3, APPL2, ASAH1, ATP2B4, BHMT2, BLNK, C1GALT1C1, CDON, CPA4, CWC15, DDI2, DSG4, ENSA, EPB41L5, FASLG, FGF23, GALNT3, GCHFR, GNE, KIF1C, KIRREL2, LTA, MAMDC2, MATN3, MEGF9, NID2, PAGR1, PAMR1, PCDHB15, PGLYRP2, PMS1, PPCDC, PSG1, RBPMS2, RLN2, SORT1, TAP1, TBCC, TERF1, VIT
Column: 41398_2025_3625_MOESM1_ESM.pdf-61-NRGN

Genes (42): ACHE, BAG3, CA14, CD38, CDK5RAP3, CLEC1B, CNPY2, COL9A1, CRYGD, CRYZL1, CSF2RB, CST5, GAMT, GART, HGFAC, HSBP1, IDI2, KDM3A, KIR3DL2, KLK15, LILRB5, LPL, LPO, MICALL2, MRPL24, MRPL46, PCOLCE, PDXDC1, PF4, PZP, QPCT, SEMA4D, SERPINA12, SHH, SIAE, SLITRK2, SNX9, STAT2, TLR2, TRIM26, VEGFD, VSIG10
Column: 41398_2025_3625_MOESM1_ESM.pdf-62-CLEC4M

Genes (42): ADAMTS16, BATF, BRDT, BSND, CA2, CAMSAP1, CCL21, CD83, CELSR2, CNPY4, COL4A1, CTSS, DDX25, DUSP29, DUSP3, FABP2, FCGR2A, H2AP, HDDC2, HPCAL1, LGALS3, LILRB4, MAPRE3, MED21, MMP13, NCLN, NPR1, PALM3, PEBP1, PLA2G4A, PTK7, PYY, SERPING1, SLC13A1, TBC1D5, TNFSF8, TRAF3IP2, TREML2, TSNAX, UBAC1, VSTM2L, ZNF75D
Column: 41398_2025_3625_MOESM1_ESM.pdf-63-S100A16

Genes (41): ADAMTSL4, AOC3, ARG1, BCL2L1, CCL13, CD3G, CELA3A, CIRBP, COMP, COMT, DKK1, DLK1, DOC2B, DSG2, FCN1, GAL, GHRHR, GPC1, HEPH, LAYN, LGMN, LIF, LMOD2, MILR1, NGFR, OGFR, PKLR, PRL, PRSS27, REG3A, SATB1, STC1, STX4, SWAP70, TACC3, TDP1, TIPE2, TMOD4, TNFRSF14, USO1, VIM
Column: 41398_2025_3625_MOESM1_ESM.pdf-64-C1QL2

Genes (41): AMBN, APBB1IP, ARL13B, BLVRB, CA12, CCL22, CHGB, CIT, CNTN2, COL3A1, CORO6, DDT, DDX4, DNPH1, DPY30, FHIP2A, FKBP4, FLT4, FNTA, GCNT1, GUK1, HADH, IL10RA, KLK7, KRT19, LIFR, LILRA4, MEP1A, MYBPC1, NHERF2, NIT1, OPLAH, PSMC3, RTBDN, SCGB1A1, SKAP2, SOD3, SPRY2, TGFBR2, TIMP4, TREH
Column: 41398_2025_3625_MOESM1_ESM.pdf-65-COPB2

Genes (42): ABHD14B, ACTA2, AIF1, AMY2A, ANXA2, C1QBP, CALB2, CD55, CFHR2, CINP, CNTNAP2, DAAM1, DCUN1D1, DEFB118, DSC2, EIF4EBP1, FRMD7, FUS, GAST, GRAP2, ICAM2, IL31, MESD, MYL3, MYOC, NEB, NPTX1, NT5C3A, PDZD2, PFKFB2, PI16, PRKAG3, PRSS22, QDPR, RAD51, ROBO2, RTKN2, S100A12, SCRN1, SIGLEC5, SUMF1, TIMP3
Column: 41398_2025_3625_MOESM1_ESM.pdf-66-PPBP

Genes (41): ACAN, ADAM8, ANXA5, B4GALT1, BMP4, C7, CCDC28A, CCN5, CNTN4, DPEP2, DTX2, EDNRB, EPN1, FCRL2, FGF2, FIS1, FLT1, GPR101, HBEGF, HEPACAM2, ICAM3, IGLON5, IL18RAP, IL22, JCHAIN, KLK12, KLRD1, MRPS16, NPM1, PDGFA, PGR, POSTN, PRTG, SHPK, SNX18, TINAGL1, TNFAIP8, TNFRSF21, TOR1AIP1, TREML1, TYRO3
Column: 41398_2025_3625_MOESM1_ESM.pdf-67-PFDN2

Genes (42): AMFR, ARHGAP45, ARHGAP5, BTN2A1, C1QTNF5, CD101, CEACAM5, CLEC7A, CLINT1, CSF3R, CSH1, CXCL11, ENOPH1, EPGN, HAVCR1, HNRNPUL1, IFIT1, IL17RB, IL24, IL4R, IL5RA, ISM2, ITGAL, KIFBP, LAIR1, LMNB1, MIF, NECTIN2, PPIE, PRDX5, PTH1R, RPS10, RSPO1, SDK2, SEC31A, SELL, SMPDL3B, SNAP23, SPTLC1, TMPRSS11D, TMSB10, VSTM2B
Column: 41398_2025_3625_MOESM1_ESM.pdf-68-MST1

Genes (42): AKT1S1, ALPI, AREG, ARHGEF5, ARL2BP, ATP1B1, ATP1B3, BCAM, CDA, CDSN, CR1, CST7, CUZD1, DKK4, DNAJB14, FGF20, FGF6, GABARAPL1, GBP2, HARS1, IL4, ITM2A, MFAP4, NT5C1A, PALLD, PBXIP1, POLR2A, PTPRZ1, RAB10, RAB37, RAB44, REG4, RET, RILPL2, S100A14, S100G, SAP18, SERPINI2, STAM, SUSD1, TIE1, XCL1
Column: 41398_2025_3625_MOESM1_ESM.pdf-69-ERVV_1

Genes (41): ADAMTSL5, ANK2, ANKRA2, AOC1, C1QTNF9, CD2, CEBPB, CEP112, CNST, COL2A1, CRADD, CRTAP, CYTH3, DENND2B, DPEP1, FCRLB, GID8, HSD17B14, ITIH4, LAP3, MNAT1, NUDT10, OPTC, ORM1, PAIP2B, PGLYRP4, PPM1A, PRKD2, PTPN1, PTPRB, RNF31, SCRIB, SEZ6L, SPART, TACSTD2, TFPI2, TK1, TSC1, UGDH, UHRF2, YARS1
Column: 41398_2025_3625_MOESM1_ESM.pdf-70-NXPH1

Genes (42): ACADSB, AIDA, ANXA4, BIN2, C2orf69, CD93, CRH, DCTD, DIPK2B, DLL4, DNAJB6, EIF5, ELAC1, ENPEP, EZR, FETUB, GBA1, GTF2IRD1, HEG1, KRT14, LYPD1, MFAP3L, MGLL, MMUT, MORF4L2, PPP1R14A, PROS1, RNF4, RNF5, RSPO3, RUVBL1, SCARA5, SDC4, SERPINB1, SLC44A4, SPARC, STK24, STX7, TNN, USP28, VTA1, WASHC3
Column: 41398_2025_3625_MOESM1_ESM.pdf-71-STX8

Genes (42): ADAM23, ADAMTS13, ADGRF5, ARMCX2, BAMBI, BTD, BTLA, C8B, CD40, CIAPIN1, CLU, COL9A2, DCC, DNPEP, EFCAB14, ENO3, ERP29, FCRL1, GABARAP, GMFG, IDO1, IL16, IL6ST, KLRC1, KRT5, PCYT2, PDE4D, PRR5, RALB, RBM19, RPL14, S100P, SCG2, SCGB3A2, SERPINB9, SFRP1, SH3GL3, TMEM25, TPR, UBQLN3, VWA5A, XPNPEP2
Column: 41398_2025_3625_MOESM1_ESM.pdf-72-SFTPA2

Genes (42): AFAP1, AZU1, CD40LG, CD5, CDC25A, CDH6, CEBPA, CRTAM, CXCL1, DCTPP1, FGR, HTR1B, INPP5J, IQGAP2, KLK8, LGALS1, LTO1, MYOM3, NBL1, NCR3LG1, NECTIN4, NHERF1, NRP2, OMD, PAM, PCDH7, PDCD1LG2, PODXL2, PTTG1, RAB39B, RGMB, RRM2, SEMA6C, SNU13, TARS1, TG, TGFB1, THBD, TP53I3, TRPV3, TSHB, ZCCHC8
Column: 41398_2025_3625_MOESM1_ESM.pdf-73-CDH17

Genes (41): ADAMTS4, AMN, APP, ASPN, BTC, CEP152, CHLSN, CRACR2A, DAPP1, DNMBP, EPHA10, FMNL1, FXN, GCLM, HMGCL, IGDCC4, IL10, KCNC4, KLK3, LHPP, MCEE, MYL6B, NFU1, NOP56, PAFAH2, PDIA4, PMM2, PNLIPRP2, PNMA2, PRDX6, PROCR, PTN, RAB27B, SIGLEC6, SLITRK1, SPINT1, THOP1, TOP1, TPK1, TTF2, ZP3
Column: 41398_2025_3625_MOESM1_ESM.pdf-74-DMP1

Genes (42): ACE, ACTN4, AK1, CCN4, CD164L2, CD276, CD82, CNTNAP4, DIABLO, DRAXIN, EIF1AX, ERMAP, FGF16, GLO1, GPI, IGSF21, IL36G, ITPA, KIR2DS4, LAIR2, LCP1, LTB, MECR, MGMT, NAGK, NDUFS6, NID1, NPHS2, NT5C, OSM, PAFAH1B3, PDCD6, PGLYRP1, PLCB1, PPL, PSIP1, SAT2, SLIRP, SSC5D, TCP11, TFAP2A, VAT1
Column: 41398_2025_3625_MOESM1_ESM.pdf-75-IGFBP6

Genes (42): AMIGO2, APOBR, ATP1B2, CCL23, CCL24, CD3D, CDK1, CETN3, CPE, DNAJA1, DUOX2, EVI2B, EVPL, F11R, FCGR2B, GADD45GIP1, GDF2, GLI2, GRK5, GUCY2C, IFNGR1, IGF1R, IL9, INSL4, LONP1, MCEMP1, MTR, NECAP2, OFD1, OLFM4, PECR, PGA4, PHYKPL, PPIB, RNF168, SCN3B, SLIT2, SMPD3, SPRR3, TIGIT, TMED10, TPBGL
Column: 41398_2025_3625_MOESM1_ESM.pdf-76-OGN

Genes (42): ATP5F1D, AXL, CAPS, CD22, COMMD1, CPAP, DCUN1D2, EGLN1, EPHB4, FMR1, FRZB, GRIN2B, HTR1A, HTRA2, INPP1, IVD, LACTB2, MAPK13, MDGA1, MPRIP, MUC2, MVK, MYL4, NELL1, NLGN2, NOTCH1, NRTN, PXN, RALY, RIGI, SEPTIN7, SOX9, SPINK8, SRC, SRPX, TFF3, TGFBR1, THAP12, TNFRSF13B, TP53BP1, VSIG2, VSIR
Column: 41398_2025_3625_MOESM1_ESM.pdf-77-KLK13

Genes (42): ACP1, AK2, CACYBP, CCL26, CD7, CDH22, CEACAM3, CEP170, COL4A4, CYP24A1, DTNB, ENG, EPHX2, FCER1A, FGFBP2, FXYD5, IL5, IL7R, ISLR2, ITIH5, LAT, LEPR, MAP2, MLLT1, NRP1, NUDT5, PDIA5, PGM2, PLPBP, PMCH, PMVK, PSMD9, RPGR, SCG3, SIRPB1, SLC16A1, SOWAHA, SPOCK1, TBC1D23, TYRP1, VEGFB, WIF1
Column: 41398_2025_3625_MOESM1_ESM.pdf-78-METAP1D

Genes (42): ADRA2A, AMBP, BNIP2, CAPN3, CLEC1A, CLIC5, CTHRC1, DBI, DDR1, DHPS, FABP5, FAM171A2, FCER2, FSHB, GLRX, GRSF1, HNF1A, IGF2BP3, IGFBP1, IL1A, IL25, IL31RA, IL7, KYAT1, LECT2, LY9, MAG, MARS1, MMP7, NPPC, NPTX2, PECAM1, PRKAR1A, PTPN6, RASSF2, RNASE3, ROBO1, SMARCA2, SNCG, STX3, THPO, TIGAR
Column: 41398_2025_3625_MOESM1_ESM.pdf-79-ERCC1

Genes (42): AHCY, AMIGO1, APCS, BEX3, CBLN4, CCL11, CCL17, CD69, CDKL5, CHAD, CHRM1, DBH, DECR1, DTD1, ECE1, ECM1, EPPK1, F2, FZD10, GIMAP8, GPHA2, GSAP, HRAS, IL1B, IL2, IL21R, KIR3DL1, LHB, MAGED1, MDK, NENF, NPTN, OXCT1, PRDX3, RBM25, SIRT5, SMNDC1, SNED1, SPRING1, TTN, TTR, UBE2Z
Column: 41398_2025_3625_MOESM1_ESM.pdf-80-TMPRSS11B

Genes (41): ADCYAP1R1, ARNT, ATP5PO, BCAT1, CADPS, CALCOCO2, CBLN1, CCL4, CD1C, CDC37, CDNF, CLPS, DTX3, F11, F12, HPSE, IFNAR1, IGFL4, JMJD1C, LAMA4, LCAT, LTA4H, LUZP2, LYPD8, MAGEA3, MB, MSRA, NBN, NMT1, NPHS1, NRXN3, PCDH1, PDGFB, PLSCR3, PSMA1, SHC1, SLC27A4, SMOC1, TMED4, TXNRD1, UNC5D
Column: 41398_2025_3625_MOESM1_ESM.pdf-81-STOML2

Genes (42): ALDH5A1, B3GAT3, CEP290, CHCHD6, CLNS1A, CLSPN, CNP, DAPK2, DDX1, DLL1, FABP9, FAM171B, FOLR1, GP2, GRHPR, HDAC8, HDAC9, IFNL2, KIAA0319, LBR, MAMDC4, MFAP3, MRPL28, NTRK2, NUDC, PCDH12, PDAP1, PDE1C, PDIA3, PDP1, PPM1F, PSCA, PTX3, REG3G, RTN4IP1, SCGN, SHMT1, SPINK5, SPINT3, TNFRSF12A, TOP1MT, YY1
Column: 41398_2025_3625_MOESM1_ESM.pdf-82-METAP2

Genes (42): ACRV1, AGR2, AHNAK2, ATF2, ATP6V1D, BABAM1, BGLAP, CACNA1H, CALB1, CCAR2, CD302, CEP350, COX5B, CYB5R2, EGFR, EPHB6, GASK1A, GFER, GJA8, IL33R, KEL, KLF4, LGALS4, LRTM1, LY6D, LY75, MAPT, MCFD2, MED18, MORN4, MPI, MUC16, NAPRT, PPP1R14D, PTPRK, RECK, REXO2, ROR1, SERPINE1, SPTBN2, TFF1, VTI1A
Column: 41398_2025_3625_MOESM1_ESM.pdf-83-ATOX1

Genes (42): ADGRE2, AHSP, ALCAM, ATP6AP2, CD6, CD84, CRISP3, CTLA4, CXCL3, DDX39A, DNAJA4, F2R, FGF9, FOSB, FSTL1, GLRX5, GP6, IL12RB1, IL13, IL15RA, ITGAX, KLK4, LARP1, MANEAL, MAP3K5, MMP15, NELL2, NGF, NINJ1, NRN1, OSCAR, PI3, RAC3, SLAMF6, SLC12A2, STK4, TIMM8A, TRDMT1, TST, UBE2L6, VAMP8, WDR46
Column: 41398_2025_3625_MOESM1_ESM.pdf-84-ITGB7

Genes (41): ATP5IF1, BDNF, BHLHE40, BST1, CCDC50, CCL15, CD46, CEMIP2, CES2, CLASP1, CLEC14A, CLPP, CPOX, CST6, DIPK1C, DNLZ, DSCAM, ENO1, EP300, FGF12, GH1, HAGH, IDS, INSL3, ITGB5, KCNH2, LYZL2, MINDY1, MSMB, MUCL3, NAMPT, NARS1, PFDN6, PKD1, PSMD5, SAG, SCRG1, SLC34A3, SPINK4, SULT1A1, VEGFA
Column: 41398_2025_3625_MOESM1_ESM.pdf-85-SPRR1B

Genes (42): ABO, ACOT13, ACRBP, AKR1C4, BID, CA13, CACNB1, CD36, CDKN2D, CHIT1, CSDE1, CTSV, FCGR3B, FH, GH2, GOT1, GPNMB, HDGFL2, HIP1, HMBS, MANF, MATN2, MPIG6B, MYBPC2, MYL11, NFATC3, NLGN1, OSTN, PLA2G1B, SCN2A, SORBS1, SOX2, STX1B, TEF, TEK, TFF2, TMED1, TP53, VEGFC, VWC2, ZBP1, ZNF174
Column: 41398_2025_3625_MOESM1_ESM.pdf-86-SH3BGRL2

Genes (42): AARSD1, ABCA2, ANXA10, ANXA3, BGN, CD200R1, CD72, CDH4, CFC1, DEFB116, ECI2, EDAR, EDEM2, EHD3, EIF5A, GATD3, IFT20, IGHMBP2, IL12RB2, KLK11, LAMTOR5, LILRA6, LIPF, LYVE1, MYOM2, PARP1, PFDN4, PHLDB1, PLAU, PRC1, PTPN9, S100A13, SCARF1, SERPINC1, SERPINE2, SLAMF7, SLC28A1, TMCO5A, TPRKB, TPSG1, TRIAP1, TXK
Column: 41398_2025_3625_MOESM1_ESM.pdf-87-ATXN2

Genes (41): ADAM15, AGER, ARHGAP30, CA11, CCS, CD79B, CPTP, CPXM2, CXCL14, FABP4, FCRL3, GLIPR1, HDGF, ICAM5, IL2RG, IRAG2, IZUMO1, JAM3, KHDC3L, KLK1, KLK10, L3HYPDH, LAMB1, LETM1, MEGF11, MORC3, MYL1, NUBP1, PDCL2, PDRG1, PLA2G2A, PVALB, RAP1A, RRM2B, RRP15, SEMA4C, SMTN, SPON1, TET2, TNFRSF10C, ZPR1
Column: 41398_2025_3625_MOESM1_ESM.pdf-88-ESAM

Genes (32): SLC13A5, SLC16A1, SLC16A2, SLC16A7, SLC22A23, SLC25A11, SLC25A13, SLC25A16, SLC25A27, SLC25A29, SLC25A33, SLC25A36, SLC25A4, SLC25A46, SLC25A6, SLC35A4, SLC38A2, SLC39A10, SLC39A12, SLC43A2, SLC4A10, SLC4A3, SLC4A8, SLC5A3, SLC67A1, SLC6A15, SLC6A7, SLC7A14, SLC7A3, SLC7A5, SLC7A8, SLC9A1
Column: 41398_2025_3625_MOESM1_ESM.pdf-395-Unnamed_16

Paper: PMC12578868
